Paper: PMC9871260
Gene lists read by software from the paper's tables and supplementary files (Rummagene). Names were converted to human gene symbols, whatever the organism studied; row order is not kept.

Column: Table2.xlsx-Table_S7-Unnamed_4
Caption: Click here for additional data file
Genes (853): MEIOSIN, PHF5A, TMEM135, RUSC1, ASXL1, CD72, THAP3, HP1BP3, ARHGEF16, LRRC8E, CCL27, CNTROB, HGS, PRDM1, PCDHB7, STARD3, LENEP, ST3GAL5, TMUB2, PAX8, ABCA7, PAFAH1B1, PLEKHG5, IQCF6, LMF2, SH3RF2, NPLOC4, E2F4, PHTF1, MEGF6, ELMO3, SH3GL1, NR1D1, NDUFAF3, NTN1, HCK, TMEM102, GABARAP, UBTF, RALGAPA1, TRAIP, ACTG1, ZZEF1, MAFA, PSD4, HOXD12, HOXA10, PPP1CB, MOB3A, RBKS, STAP2, GAREM2, SFXN3, PYGB, FGFR3, ATP2A1, SSBP4, CPN2, BCL6B, SLC25A47, MPND, CAMK2G, PRR19, CAMTA1, PLAC8L1, PHF23, MKNK2, SLMAP, CIRBP, SLC16A4, PHF24, CBL, PLA2G15, CNIH2, RBM15, SH2D3A, HOXB6, ATXN2, KIF3A, SLC16A11, HIBADH, ANKRD35, PLPPR3, CXXC5, ENTREP2, ATP12A, LATS2, EN1, BAHCC1, PTBP1, CLDN19, NFKB2, ACO2, HOXA2, PGC, ZPBP2, ELANE, GABPB2, SORBS3, CA14, C3orf38, CROT, CYB5B, PITX1, FLAD1, BCL6, SYNGR1, ABHD17A, MIEN1, FSCN2, UBA7, DENND1A, IRF2BPL, ACKR3, FANCG, C6orf58, USP2, EIF2B5, OSM, ZNF512, HOXD11, ACADVL, PLEKHN1, POLR3C, FBXO46, HINFP, ZNRD2, HSPB6, NOC2L, GRM2, STUB1, TMEM121, MED20, KLF5, ZRANB1, LARS1, MST1, CDT1, GP5, COPS7B, FASTKD5, SH2B3, RANBP10, HSP90AB1, FAM20B, GPN1, DNAAF9, EMILIN1, HOXC13, PLEKHG2, ELL, RASSF1, CLYBL, AHDC1, SCAP, KCNAB3, CPA4, ENTPD6, NOL9, MINDY4, LIX1L, PCDHB16, PPP1CA, HYAL3, JMJD8, IP6K2, CPQ, RUSC2, NEK8, PSD, C16orf86, TP73, SLC25A21, GBF1, HOXC10, ASAP1, WRAP53, TM9SF4, AHCYL1, NDC80, DNMT3A, EYA4, DRC3, DPCD, USP49, KCNAB2, SLC12A4, TIAM2, CATSPER3, ATXN7L3, ZNF687, IP6K1, CIMAP1D, ULK2, TERF2, SNRPD2, CYB5D1, HOXB5, TLCD1, THAP11, DNAH2, TCTA, OXLD1, PYCR1, HADHA, MYG1, ZC3HC1, TPRG1L, UBOX5, NUTF2, INSYN1, ITGB7, AP3D1, PPP1R1B, DLG4, HOXC5, PREB, ABCF3, COX8A, AGBL5, USP40, PLEC, REC114, PACSIN2, ASB2, ARL3, DNAJC18, SEPTIN8, RFWD3, CIRSR, TAB1, PPP6R2, HOXB8, CYB5D2, CHCHD1, POFUT4, CCNI2, ARID3A, CAMKV, GALT, MPHOSPH9, PIGY, PDZD7, AAAS, LSM7, GRAMD1C, HSF1, DEDD2, DNAH1, CGGBP1, PIBF1, LTAP1, EGR1, C19orf81, EVX1, MED16, TRERF1, ASGR1, ELF2, ATP6V1A, CDC6, PHF7, ZBTB7B, ZMYND10, NOD1, RAD54L2, ALOXE3, NRN1L, HOXD3, ADAM15, SUPT6H, MSL1, RNASEK, AP1G1, PLSCR3, HOXD9, HYAL2, CUEDC2, EMX2, ALOX15B, MRC2, CNTFR, PAF1, PGAP3, BTBD16, APRT, HOXC4, RSBN1, SLC35B2, MED29, WNT1, FAM219A, TPPP3, PALM, PAX9, SLC16A1, NFAT5, UBE2G1, CCR10, CNTNAP1, COMMD3, DERPC, IGF2R, SAMD4B, SUSD4, USP15, STAT1, SIRT2, CACNA2D2, PDZK1, SEMA6C, DPEP3, UBAP2L, SLC22A2, PRSS57, FBXO43, ITGA10, TCAP, ACD, DGAT1, TAS1R1, WNT10B, LIN37, CCAR2, SH3RF3, NPDC1, FAM89B, SMCHD1, CHD3, GLI3, TMEM259, MLLT1, NIP7, SNN, MZB1, PHLPP2, ISYNA1, KMT2B, RASAL3, SIT1, QPCTL, IL4, FBXL16, HYAL1, POLR2E, COPG2, PRX, FMC1-LUC7L2, PIEZO1, MED24, HOXD8, SLC2A4, YIF1A, RAI1, SETD5, CPT1B, YBX2, IGF2BP2, KHK, PTP4A3, C1orf54, PIK3R5, DPEP2, EXOSC4, GIPR, FAM181A, TMEM115, ENKD1, NCAPH2, TENT5A, CLEC16A, MRPS21, TMEM88, SLC9A5, CHKB, DRC5, TNC, POLL, TXNDC11, ASB7, DOCK3, AMIGO3, WASF2, C5AR2, IKZF3, CCDC78, CNOT4, MTRFR, TUFM, STRIP1, RNF26, PCSK4, GSK3A, SBNO2, GLS, CKS1B, HOXB4, RARG, ECH1, SPATA24, QTMAN, PNMT, INKA1, NOTUM, BIRC6, PNPLA3, GPS1, SCRG1, AGRP, EXOC3L1, DNAI1, PSKH1, ZFHX3, TSNAXIP1, VIM, PRMT7, PAFAH1B3, ALOX12B, METTL14, HOXB1, CHRNB1, CABP2, GNAS, GFRA4, TMEM39A, ARFGAP3, BANP, SF3A1, FXR2, POLR2A, ZCCHC14, MFRP, MROH6, TRPS1, CPA5, HNRNPA1, HOXA13, PRKCZ, OXT, ZBTB48, MATCAP1, DCST1, ACAP1, EHD2, GMPS, AGRN, SGSM2, GIP, SUPT7L, DVL2, BYSL, EIF4G3, SH3YL1, LINS1, REEP6, LINGO3, LZTS3, DUS1L, NPTN, JSRP1, SH2B1, FMC1, DNAJB5, TRIP10, WARS1, PLD3, ETF1, PYURF, BOP1, TLK2, AVP, TRIM8, CCDC9, PARP10, MCAM, SLC61A1, MYADML2, GMFG, SLC7A5, SATB2, RC3H2, ZSWIM8, ICE2, ATOSB, DPAGT1, PDF, KLHL21, FOXP1, PWWP3A, SKAP2, ADM2, SNF8, BICRA, PRDM16, ZNF385A, RHPN1, RNF220, TMEM214, EHBP1, AARS2, TSPAN10, HAS3, ZC3H3, GRB7, SAT2, TRAPPC1, SLC7A6, TMEM208, STOML2, SYCP3, TUSC2, DALRD3, RINL, HJV, MIDN, RHOT2, HAX1, FGF11, PSENEN, APC2, EZH1, BIN3, TAX1BP3, PI4KB, APH1A, TNFRSF25, TIGD5, SLC16A13, NEB, TFEB, HM13, NRG2, C1QTNF5, SMPD3, NLGN2, FGR, RHBDL1, HOXA1, PFDN5, FBXL20, MED13, CDK6, CFAP141, CXCL14, VAV1, HOXA4, ZDHHC1, PRKAR2A, MACROD1, DVL3, DLK1, TRAPPC2L, LRRC36, ACBD7, ATG5, HOXA7, IKZF2, AKAP8L, BTBD7, SMIM31, GALNS, IGFLR1, ESPL1, HOXC9, C2CD4C, MAGI2, TMEM151B, TRAPPC5, CORO1B, AKT2, WIPF2, WDR18, C5AR1, MAF1, ZNF277, PUF60, ATPAF2, ATP6V0D1, HOXA3, CHPT1, NFKBIB, WDR6, PTPN22, CTCF, SPEM1, NAPRT, NFATC3, CHMP7, MIPOL1, BAP1, PSD2, BCL11A, METRN, STK11, HRG, RGS22, ATP13A3, PARD6A, SLC23A1, FDPS, TNK1, AMT, FASN, UTP4, SP7, CCDC137, PGLYRP2, SPPL2B, SAMD11, ERBB2, DDN, NUDT17, TXNIP, H2AX, OPLAH, MRPS12, WRAP73, SOWAHC, DLX6, GJA8, TSR1, P4HTM, DDRGK1, TEF, FAM222B, SNTB2, MCMBP, RAB8B, MST1R, FLNB, EFNB3, BSN, EML4, DENND6B, WDR25, ZNF654, CDK2AP1, ARHGEF39, FRS3, SLC4A11, KDM6B, MARVELD3, PEAK3, SHC1, PPP5C, TRAF4, FBXO17, KIF3B, ATP5F1D, RFX4, GON7, IFRD2, PRPF3, BTRC, RNF123, DLX5, RIC8B, PAXX, HOXA6, NOVA1, ZNF526, HOXB3, ZFP36, SH2D5, SIRT7, TEX264, SCX, HNRNPL, SMIM33, C2CD2L, CCER2, FSTL3, THRA, SLC25A48, ATXN1L, PPP3CC, UBE4A, NAA38, POGLUT1, SPEM2, APEH, WDR24, NPRL2, GRINA, SLC25A29, PINK1, HERC5, CCM2L, ESPN, XPO4, AP2M1, DCAF1, INAFM1, UBE2Z, SCO2, ERC2, DIS3L2, FOXP2, CYC1, OST4, ZNF318, TNFSF8, GPX4, SMG6, SMIM1, ZFP90, IZUMO4, TUBG2, CDK12, UBXN6, QRICH1, MAP3K20, ASH1L, SLC7A6OS, RNF115, RILPL2, GSDMD, CSF3, VCP, ZIC2, OTX1, YY1, MANF, PCDHB14, CIART, GFOD2, ARHGAP15, FUT7, HOXD1, SPDYA, FSD1, SHBG, SEC24D, TCF7, CYB561D2, TOB2, SCRT1, ISG15, NKD1, IGF2BP1, SPOUT1, CPAP, POLR2K, GMPPB, KCTD19, PDE5A, KIF5B, PROB1, CLIC4, AFAP1L1, HOXA11, CASTOR1, SIGLEC1, FCER2, NCKIPSD, HOXC12, HDGFL2, CIMIP2B, CNN2, CLUH, ARHGAP45, ATXN2L, SEMA3G, TOM1L2, SMARCE1, KLHL17, ATP8B2, HOXC8, CA5A, SP1, MIOX, GPS2, ZNF503, GPAA1, INS, IRF8, PLEKHG4, HOXC6, PYGO2, TRAF5, SRR, KMT5A, ZC3H7B, CTNS, IMPDH2, SPATC1, CREM, ITPA, APBA2, PARP4, KALRN, FBXW4, ZBTB32, FETUB, ABCB4, CLEC10A, CENPT, FBXL15, EDC4, ANTKMT, SBNO1, KSR2, BRAF, PIGO, PROX1, EVX2, HIF3A, RNF17, ALOX12, UBN2, FAM174C, SP9, MIB1, USF3, PIAS3, ADAM33, TEDC1, FAAP100, SPATS2, SHARPIN, SREBF1, LETM1, HOXA5, EVI5L, TESK1, IFT88, ITGAE, CBX5, HGH1, ANKFY1, HOXD13, CDK2AP2, GRIN3B, RPL3, ARL16, ONECUT3, HOXB9, TBX20, EP300, HOXB2, LRRC47, LEF1, CIC, SOX15, KAZALD1, HOXD10, INPP5F, PSMB10, PCBP2, PHF13, RBM15B, SEPTIN10, ANKRD34A

Column: Table2.xlsx-Table_S8-Unnamed_4
Caption: Click here for additional data file
Genes (334): MVB12A, C11orf65, MFAP1, TRPV3, UGDH, LYSMD3, RGS6, COQ4, KLB, GLG1, SLC33A2, LYG2, FGF3, FILIP1, PNMA2, UBE2Q2, SLC20A2, STRC, WDR76, BCL2, WDR70, HOXD9, BKGD, SCAPER, GALNT18, TOGARAM1, PSTPIP1, SCAF8, CCND1, SPATC1, DUSP7, ZBTB34, ALDH3A1, MND1, WLS, PPP4R3B, CDH9, PAFAH1B1, RNF8, CABP2, MTCH1, BOP1, TP53BP1, KATNBL1, LRRC4C, HOXD11, DNM1, MLKL, EXOSC4, TRAPPC6B, PTPRG, C1QTNF5, PLEC, GRM7, MFRP, CBL, MBLAC2, CYP1A1, GRINA, TAX1BP3, GRIP1, KLF3, NIBAN2, NR3C2, TRAK2, CATSPER2, GATAD2A, TMEM215, SMIM14, ARSB, COL4A2, CFAP36, LYSET, ZRANB1, OTUB2, ULK2, PPIP5K1, PARP10, SEC23A, ENPP3, SBF2, PLPPR4, PDC, RPS3, PRPF39, FMNL2, MPI, GSC, LRRC24, COPS7B, TOM1L2, TERT, CASP8, TSHZ2, EIF4G2, SCX, SWI5, NFATC2, CDK2AP2, CEP104, SUCLG2, FBXO22, FAM114A1, YJEFN3, FARP1, PRICKLE2, CRYBB3, SCAMP2, PEDS1, POLR3B, DUSP19, EXPH5, ZFTRAF1, TSSK6, PIGQ, CILP2, LIAS, GLCCI1, TMEM9, SLTM, MYO1D, TMEM237, DDRGK1, SLC6A19, RAD51B, CEBPB, NKX1-2, PRMT6, MCAM, FRMD5, LHFPL2, HIVEP1, GALNTL6, CCDC197, POC1A, MED23, AGPS, ZBTB43, PRR35, MCU, YAP1, GID4, RAB11FIP3, HYPK, MBNL2, NHLRC4, IGSF21, TAT, MPP4, ARHGAP10, TRPV1, SERINC4, HSD17B2, DCAF6, UGT2A1, PRKN, DIS3L2, CEP162, TPR, NRG4, ADAM10, RFC1, ARHGAP39, RBBP6, LCN2, PDCD1, VIM, ULK3, PLA2G12B, LIPC, ARRB1, TBC1D22B, PI16, SLC25A48, NOD1, RAB40C, SLC16A1, HOXD10, ARID3B, CCDC82, SLC6A18, WDR25, MITD1, AP3B1, AMPD3, DRC3, CSK, COMMD3, TECPR2, NPAS3, GPT, STK10, DYSF, HSD3B7, ITPA, PIM1, RPL8, FA2H, HSF1, CADM1, FAM240C, PNN, TAB2, CPNE5, SLC25A47, ARNT2, PLCG2, GON7, AGMO, SNRPN, CACHD1, ZNF521, CORO1B, ELL3, RARB, EBF3, FADD, LRSAM1, UNC5B, CTBP2, MAP1A, NUP35, SPATA3, SPAG17, OIT3, NEK7, PHLPP2, SLC7A11, SDR42E1, FBXL20, MED13L, CLUH, TMX4, LRRC47, NOG, BHMT, POGLUT3, MOCS3, CLK3, CPLX3, KLHL35, CYB5B, LHPP, FBXL19, ACKR3, JMY, FKBP3, LMAN1L, SLC36A4, BTBD7, STX1B, DEUP1, PTPRC, CEP112, MYO3B, INSYN1, EFCAB9, CYP1A2, ADNP, ALDH1L1, VSTM5, ABR, ZNF34, SESN1, FOXH1, ATPAF2, NFAT5, PSD3, SCPEP1, MARVELD3, SDR42E2, ZBED5, GPR161, LRRC14, ADGRG7, RNF141, KCNIP4, OTUD7A, HOMER1, DRG2, CNTN4, RFX4, RNF111, RNF17, RFWD3, WARS1, SUSD4, C8orf82, IRX1, TNRC18, DRC8, NUP155, ITGAE, KCNG1, RNF26, PPP1R16A, MACROD1, ADM, CPLANE1, SLC4A11, DDX24, CTNS, SNAP25, FGD2, DDX10, IRAG1, EPHA6, EEF2K, FLACC1, ODR4, EOMES, TRUB2, DRC11, RIC8B, PPP1CA, SLC29A3, PEAK1, CFAP300, CTR9, INS, GEMIN2, MINDY2, KIFC2, OPLAH, HOXD8, CAPN15, SWAP70, SCAMP1, SERF2, GPAA1, KLF15, PDIA3, SMIM1, BBLN

Column: Table2.xlsx-Table_S9-Unnamed_4
Caption: Click here for additional data file
Genes (1264): CHN1, CAPN5, KHDRBS2, LDLRAD4, MLLT6, GPM6A, DEFB115, OLIG1, TMPRSS9, C1orf53, EFR3A, TMEM135, CORO1A, HORMAD1, SLC38A4, MPZL3, EDC4, VEZF1, RIMS2, DACH1, GRXCR1, JADE2, NOPCHAP1, TOPBP1, MARVELD3, ASH1L, CAMKMT, IL9, UPP2, TUBD1, ZCWPW1, BICRAL, NOB1, MYO6, IL10RA, TPGS2, POC1B, ACTR2, FCRL1, GNPTAB, C5orf24, KCNAB2, EML1, INSYN1, KTN1, C8orf33, SYCE1L, PPP1R11, DENND11, SMIM32, IQCF5, NFKBIL1, DHX16, PLEKHA8, RARB, RALA, CTCF, TDRD1, ARL16, BLOC1S4, NF1, AKAP8L, CDH4, BRF1, RTCB, HSPH1, NGLY1, NTSR2, RUNDC3A, RNF39, OLFML2A, SLC25A21, BAHCC1, TUBG2, ARHGEF38, NQO1, BTNL9, NRN1L, NKX2-4, LARP1B, FGF4, LTA, TRPC7, PTPN20, YAE1, TUFM, ADAMTSL1, LARGE1, ARID1A, OXLD1, FAM169A, MAFA, ARFGAP3, ST3GAL1, AKAP6, TACR1, ERBB2, PRDM16, TTC36, ZFHX3, CCDC137, CPNE4, C11orf97, MDGA2, OR51Q1, MCCD1, GABBR1, ROBO2, GLCCI1, PPP1R10, SORL1, TSLIG3B, EIF4E3, ZNF821, KCNK9, PSMA6, PGAP3, DHRS3, APOM, HRH3, TMEM182, TSPAN14, PPP1R7, ANO4, ZPBP, ITGB4, CCT3, GRHL2, ACTN4, PCCA, LTBR, MPIG6B, TMEM88, ARMH2, KIF27, PNRC1, MRPS30, C3orf80, NCAPH, QRFP, GUCY1A2, NSA2, ADGB, ATXN2L, PARP3, BARD1, RGS7, OTULINL, SMYD3, HCK, IK, SGIP1, PKD1L3, HMGCS2, HPS3, MS4A5, NREP, DIS3L2, GRIA4, GPANK1, C1QTNF5, PTPRC, TMBIM1, DENND6B, OXER1, ZNF804B, DPH3, KIF2B, NOS1, TREX1, KIF9, OPLAH, ADAMTS12, NCR3, SLC12A4, KRTAP16-1, TM4SF1, ATP10A, FGD6, ITGAE, NEK7, PPFIA2, SSBP4, ZMAT4, NME7, SEPHS2, TMCO4, CFL2, NGFR, NFATC2IP, LY6H, NRXN1, FAAP100, DGKB, SPNS1, UBE2T, CCDC117, GDPD1, ORMDL3, KIRREL1, SRPRB, WDR75, PSMD3, KIRREL3, SLC2A13, ADIG, FNDC10, PCDH9, B3GNT2, IST1, MAP3K20, ARHGEF33, TRIM9, USP13, NR3C2, C6orf15, SPOCK1, XYLT1, MYH4, TAFA1, ATXN1L, CCDC71, OPCML, IMMP2L, PCBP4, DNAJC21, UST, NUF2, SLC25A48, ANKRD28, PHKG2, ATP8B1, ARCN1, STUB1, SDE2, AGO4, CAMLG, SIVA1, ADAM10, PASK, SHARPIN, POFUT1, IFT46, ESRRB, TENT5A, BGLAP, STAC2, NDUFB5, STK10, RUSC1, NRG2, NIBAN1, ZMAT2, ARL5C, EXOC4, FDPS, DNAH3, ERBB4, RDX, PARP10, RAPGEF4, LPAR1, SRRM4, C1D, SST, MED29, IMPG1, SSTR5, ANGPTL2, PSCA, FBXO7, SLC17A9, BCL11A, VEZT, PTRH2, PAF1, NKX2-1, PTGER2, SH3BP4, LECT2, FCRL3, DDX46, ADGRB2, CSNK2B, RAB6B, MIEN1, TERF2, REM1, TMEM82, PDE1C, ASPA, FIBCD1, RAB35, LEF1, ZNF23, PAK4, RND3, ASTN2, VNN2, FAM131C, FBXL20, TNFSF8, VTI1A, ACKR5, ACTRT3, TOMM70, PACS2, BTG3, CDSN, NPHP4, CLEC16A, LTB, PROSER1, SPTSSA, HRH1, NFIX, POLN, PRICKLE2, ITGAV, LRRC4C, TMPRSS13, JMJD8, SLC30A7, FKBP14, DOCK9, WARS1, PLXNB2, MRPS35, TIGD5, CCR10, MRPL22, CTSK, ACTL6A, PKP4, ABHD18, ID1, RRP9, HDAC9, CCND1, SCNN1B, TM4SF18, SLC35A5, PSORS1C2, LONP2, PRKN, TRPS1, MS4A1, PDHX, BLOC1S6, TGFBI, FGF3, CEP89, EXOSC4, PLCG2, DHX8, SLIT2, CXCL14, PRR11, MAP3K14, HM13, LRRC3C, QNG1, DLC1, LY6G6D, HERC1, PXT1, ADAMTS9, ABHD14A, TRIM33, ASIC2, CDH3, WHRN, SOWAHC, HSCB, RIPOR2, FCRL4, ZC3H12C, PPP4R2, CIMIP7, PDCD1, FREM2, ATP2B2, STRADB, SMARCE1, RNF10, RAB1A, MBIP, TCF7, NIBAN2, QKI, OR51I1, ISX, ACACB, EPHX1, CEP120, SYK, BRIP1, TMCO6, STXBP1, SRGAP1, CALR3, DIAPH3, ATAT1, ABCC11, CXXC5, C1QTNF8, OR2AK2, LRFN1, NRM, PHLPP2, SAMD5, DND1, TMEM192, ARHGAP5, SLC1A1, SMARCAD1, FAM13A, VMP1, CFAP119, CKAP4, EAPP, LYNX1, RHOT2, ZNF555, CTNS, EYA4, ASTE1, ITPRIPL1, RCOR1, AADACL4, ACTG1, ZMYM4, ST6GALNAC3, C6orf136, HOXB1, TBC1D23, EXOSC7, GRB7, NICOL1, MYNN, KCNQ5, LMNB2, GPBAR1, SPRED2, ADCY8, ABL1, TREH, TECTA, NCAM2, TEX35, PNPLA7, PPP1CB, MRPL47, ANK3, IKZF2, USP19, TSPAN10, HARS1, THEMIS, PTPN4, CAB39L, SPAG16, KLHL29, OXCT1, PPFIBP1, ATG101, EMB, CLEC14A, AGRP, CCN4, BAG6, PUF60, SEMA5A, RPAP3, ACOT13, SLC4A10, IL27, CEP55, LGI4, MAPK3, VAT1, AK3, SOX15, NAA38, TMEM40, KIF6, SYCP1, EXT1, KCND3, ARL15, NUBPL, SLC25A44, ANK1, TGM5, SLC67A2, ZNF311, SPEF1, STX12, KRT40, SLC35F3, AMOTL1, CATSPER3, MPZL2, CDH26, ERC2, MCAM, PNRC2, ATP1B1, EPB41L3, AOC2, TCP11L2, WDR24, ATP6V1G1, DNAH2, MAP4K1, UBXN10, ZMYM6, SS18L1, ENKD1, PAX8, GARNL3, AGXT2, IQGAP3, NBEA, SEC16A, CDH12, NELFA, TWF2, ARL3, FECH, ARHGAP10, ATP6V0D1, GTF2H4, KDM1A, RHPN1, ZBTB7C, ESYT3, TMEM268, NFAT5, TMEM161B, CD19, GSDMA, PARP8, CCSER1, CEP85L, NPS, LAT, LAMB2, RNF26, PTPRK, ENPP6, ATRN, NRAS, NUPR1, SLC25A29, TM9SF4, RBM43, PPM1H, TRAPPC1, EYA3, ANKH, B3GLCT, RPL27, VWA5B1, MRPL12, HS3ST4, TP53, PRDM2, SEC63, LYRM1, CHD3, VAMP1, CDK2AP2, SUSD4, NUTF2, GID8, TMEM121, TMEM240, HARS2, SLC6A18, COBL, TBX5, SMG5, NPAS3, CDCA7, ASCL4, CDH1, PEBP4, GREB1, EPHB6, GALK1, SRSF1, PWWP2A, WRAP53, TRPV3, CCDC186, MTA1, NWD1, XRCC4, GNL1, KCNQ3, TAX1BP3, KIAA1549, PYCR1, DRAP1, SPATA6L, PTGES3L, TNFSF15, MSX2, USP40, COQ5, TRIM40, FLNB, UBASH3B, MAPK15, CCDC91, FSCN2, AIF1, GMNN, DLGAP5, GALNT13, XRN2, PLA2R1, CIAO1, AMPD1, ACSF3, QARS1, AKAP12, FGD3, PPP1R12B, BACE1, NOTCH1, UFL1, KDM2B, KCNAB3, NECAB3, WDSUB1, PRXL2A, NFIA, IRAG2, NSG2, SPMIP7, DEFB124, CDKL3, FAM32A, SHBG, GRIN2B, MOG, CXADR, UBE2G1, TF, AP1M1, FSTL4, OSTM1, ST3GAL3, FGR, ABHD12, CTH, DDN, SLC2A8, SEPTIN10, MBOAT1, TDP2, JAG2, TTLL1, AGK, SORBS1, CYC1, ALDH1L2, ZFP36, CIMAP1D, CIMIP2C, TBX10, DOK6, PCDHAC2, GSDMC, PPP1R8, TBCD, FGF12, MTA3, SDHAF4, KSR2, DOCK4, MARCKSL1, CTBP2, PAIP2, CPLX1, TMEM54, MGAT5, CCDC148, POU6F2, LYL1, SLC45A4, COMMD1, AKAP8, PRDM4, CCM2L, DNAH17, PTPRD, DERPC, FAF1, MAGI2, BAZ2B, CORO1B, MED21, PARVB, JARID2, BSDC1, XTBD1, AAMP, RNF214, PPP2R3C, PLXDC1, ASAP1, PRKAR2A, RHBG, OTUD3, NCR1, MCPH1, TOP2B, LOXL2, MAP3K4, GADD45A, SLC41A2, GEMIN5, LY6E, UVRAG, CD244, MCRIP2, IQCF2, TMEM63A, ZC3H3, ADAMTS18, SYNC, HTR7, SLC25A39, TRAK2, CNOT6, ACER3, BICDL1, GRIK1, TG, LUZP1, CLIC1, CDK12, LAMA2, ZNRF2, THEMIS2, CPLX4, HGH1, ZNF333, ITPR1, CCDC80, ZRANB1, ITPR2, GALNT18, TENM2, LPIN1, MECOM, FRMPD2, FLOT1, IGFBP5, SLC4A4, SIKE1, LY9, SNX14, CFAP221, SPOCD1, SLC20A1, ELP6, KRT39, ARID2, SENP6, FMNL1, SAT2, UTP4, TTK, GRIN2A, MCTP2, SYN3, MAX, CABP2, BMPER, TEDC1, RABEP2, HDAC1, WNT1, AK5, COL16A1, SEC24A, NHLRC3, POP5, NTM, ONECUT1, RNF111, ZC3H6, NEK11, PIK3R6, SPRING1, GRAMD2B, BEND5, ANKRD34C, PLCL1, ABCF1, ZNF750, MPPED1, SYNCRIP, RHEX, SLTM, TRERF1, MFRP, PRKAG1, MYOM3, ITPRID1, ATAD3A, JAZF1, NEUROD6, GLI4, SEC13, EVL, TTYH2, ATP6V1A, NIP7, ATP6V1G2, PKHD1, NPLOC4, GRM3, GFRA1, APOA5, MCMBP, NBEAL2, DHX35, TMPRSS2, FNDC5, SETD2, C1QTNF2, ADCYAP1R1, RANBP10, LIPC, ZNF623, SRSF6, TRIM39, FHOD3, LY6L, TTC28, DDX39B, HADH, GPAA1, SEC23IP, GFM2, TGM7, KRTAP17-1, ZC3HAV1L, PLEKHM2, TAX1BP1, ABHD16A, CTDP1, DHCR7, LHPP, IFT38, SCRN1, FAT2, CDKAL1, FEZ1, MROH6, CAND2, PLXNB1, ASPG, SLC18B1, RPP21, NT5E, JAML, LMAN1, CCR3, EPB41L5, PSKH1, POC1A, FMNL2, WNT10B, ATP1B2, HSF1, SAMD4B, IL10RB, SNX6, IFI6, CUX2, PCBD2, RFC4, MPPED2, GPR27, EFNB3, IKZF3, MYADML2, PSMB10, FGFR1OP2, ACTL10, ROR2, NOXA1, PHF20L1, CACNA1D, PLA2G2E, PTAFR, RPL8, LHX9, AKNA, ICA1, MRPS18B, THEM6, NR4A1, C6orf62, SLMAP, SGCD, NAA60, RYR2, PSME3, EPS15L1, ZC3HAV1, PRRC2A, NDRG1, CCDC51, ELL, CCHCR1, CD27, NUDT14, BTBD6, TNF, RPP30, LRP1B, CACNB1, SIL1, HBEGF, WDR38, GRN, C16orf90, SPATC1, ABHD14B, CA10, SCNN1A, JRK, MYLIP, NKX1-2, PBRM1, GLMP, EDRF1, TMEM132C, MTG2, GFOD2, MINDY2, TEX47, SH3RF1, BPIFC, SACK1H, MED24, WNT7A, AGPAT4, ENTPD8, PPP1CA, MRPS10, SQOR, REP15, DTNBP1, OSBPL2, AP1G1, PCDH15, ZZZ3, TMEM9, ATRIP, KATNB1, TSNAXIP1, HSPA12B, TM7SF3, GSDMB, USP3, CORO1C, SLC25A47, LRRC34, MACROH2A1, DENND3, DDAH2, MAPK11, NOTUM, GFUS, DEFB123, TTC17, MYO7A, OLR1, PLPP6, SC5D, TMEM179, FGF14, KCNC1, ITGBL1, KIAA0319, ADGRL3, TSACC, NAPRT, SH3RF3, LGALS3, ANKS1B, SOS1, CACNA2D1, GSDMD, KRT34, EPB41L1, PIK3R5, USP2, HIP1, STOML3, SPATA22, NCBP3, ETV1, CEP112, KIFC3, ANKRD11, C5orf58, CACNA1B, OSBPL3, TANGO6, LY6G5C, PLEKHH2, CDC37L1, ALAS1, CLIP2, SFPQ, ST8SIA2, ITGA6, GAS2L3, VDAC1, THAP11, IER3, ISYNA1, G6PC1, CSF3, MYH1, MED13, NMI, THY1, FAM135B, MAF1, KLHDC8B, RHBDL1, TNS3, FN3K, ZFAT, ESRRG, SMAD5, NDUFV1, ATG7, FAM53B, NCKAP5, SBK1, CYB5B, WWP2, RALGAPA1, UBE2B, DGKD, LRFN2, FNDC3A, TMED3, ATP5IF1, MYO10, CIB4, PRRC2C, DDR1, LCP2, ITGA2B, GPR62, KLHL25, GARS1, GMFG, RANBP17, PNKD, CENPT, ATAD2, FBXL16, DLG2, TMEM184C, PDE4B, ARHGAP39, ATP9B, EFCAB6, TCF12, PKNOX2, NCOA4, CACNG3, PIWIL4, VPS8, ZBTB7A, TMTC2, CEP152, RUNDC1, KIF14, BAZ1A, RAF1, IFI35, TRAPPC9, EFCAB9, MIPOL1, SNTB2, RNF40, OSBPL6, PLAGL2, SCX, OTULIN, WWC1, ASPSCR1, PYGB, CLEC7A, KNG1, NTN1, SLC6A19, ZNF385B, ENTPD6, SEMA4A, HASPIN, NSMF, MACROD1, HGS, PARG, SPAG9, DSCAML1, PTPN12, EBF3, CNTNAP1, CPXM2, ACD, KRTAP3-3, SAMTOR, DNAJC8, LCK, KANK1, SLC25A34, NRCAM, DCLK1, USH2A, RWDD2B, PLCXD3, ZPR1, CHEK2, SESTD1, SLC10A2, KDM4C, SRP54, OXNAD1, FAM3B, GUCY1A1, GALNT16, REG4, OXSM, SLC12A8, PACRG, CHDH, WDR55, NIT2, PPP6R2, RASAL2, ATP2A1, BOP1, CACNA1H, PIAS4, CDH15, GRINA, LYPD2, ANKFY1, SCAP, GRAMD1C, RNF186, EVA1A, SCFD1, HRG, TAF4, TRPV1, IGFBP2, ERGIC1, CAV1, PITX1, EPOP, CYRIB, BHLHE23, PTCHD4, RIMOC1, SMIM35, POR, PRR3, CLTC, PACSIN2, EDEM3, LMX1A, CBFA2T2, SCAF8, CIB3, TMEM132D, C3orf70, PRLHR, LRRC45, SMPDL3B, WNT11, VPS26C, ZMYM1, KDM6B, MITF, C16orf86, GLG1, ATP2B1, ADAM22, ZNRF3, SNRNP200, VARS2, FAM171A2, PCSK7, SFTA2, LY6G6C, MET, LSMEM1, TSSK3, PRKCB, ZBTB39, LSM14B, ZNF34, SLC4A9, PDPR, MIS18BP1, SESN2, TIMM13, FOXP2, POLR1H, MINAR1, FAM177A1, MFSD8, TNC, MYOZ2, CMAS, CNTROB, BUD13, CLEC1A, SAP30BP, SERGEF, FBXO4, USP16, PLEC, HPCA, FXR2, ADISSP, TIMP3, NARS1, HSPB8, PPP1R17, XKR8, TRIM8, LMNTD1, FAM229A, RHEBL1, TMEM25, CHRDL2, MYH8, RALGPS1, CTNNBL1, PARD6A, CDCP1, SMPD3, SLC9A2, ATOH1, ITGAL, TXNDC15

Column: Table2.xlsx-Table_S11-Unnamed_6
Caption: Click here for additional data file
Genes (8): PHLPP2, GPAA1, EXOSC4, OPLAH, MARVELD3, CTNS, PPP1CA, HSF1
